Paper: PMC5475432
Source: Rummagene, which extracts columns of genes from supplementary tables. Genes are given as human symbols even where the study used another organism, and not in the table's order.

Column: fimmu-08-00639.nxml--A_Primers_for_Q-PCR_used_in_human_samples
Genes (10): IL1B IL10 IL12A IL12B IL23A GFPT1 GAPDH XBP1 TNF PKM
